Paper: PMC3640413
Source: Rummagene, which extracts columns of genes from supplementary tables. Genes are given as human symbols even where the study used another organism, and not in the table's order.

Column: v1.xml-Table_2-Unnamed_3
Genes (6): ANTXR2, CARD9, IL12B, PTGER4, RUNX3, TBKBP1
